Paper: PMC6140722
Source: Rummagene, which extracts columns of genes from supplementary tables. Genes are given as human symbols even where the study used another organism, and not in the table's order.

Column: ott-11-5723.nxml--Primer_name
Caption: Genomes database (KEGG) and identified five genes, including CXCL2, SAT1, IL-8, SPINK6, and IGFBP3 (**Table 2**)  Differentially expressed genes between uPAR+ cells and uPAR- cells in SCLC cell line H446CXCL2SAT1IGFBP3IL-8SPINK6
Genes (10): SOX2, SAT1, PROM1, GAPDH, CD44, NANOG, SPINK6, POU5F1, IGFBP3, CXCL2
